Paper: PMC9830431
Gene lists read by software from the paper's tables and supplementary files (Rummagene). Names were converted to human gene symbols, whatever the organism studied; row order is not kept.

Column: thnov13p0596s4.xlsx-Scr_RNA-Unnamed_2
Caption: Supplementary table 3  Click here for additional data file
Genes (57): ACACA, ACTA2, ACTB, ANXA1, ANXA2, APOD, ATP5F1A, ATP5F1B, AZGP1, BLMH, CAT, CDSN, CPA4, CTNNA1, DBT, EEF1A1, ENO1, GAPDH, GSTP1, H4C1, HAL, HBA1, HBB, HNRNPH1, HSPA5, HSPA8, HSPA9, HSPB1, LTF, LYZ, MCCC1, MCCC2, MYH9, NPM1, PC, PCCA, PCCB, PIP, PKM, POF1B, PRDX1, PRDX2, PTBP1, RPL11, RPS17, RPS19, RPS20, RPS3, RPS5, TAF8, TUBA1A, TUBB2A, TXN, UBA52, UFM1, XRCC5, XRCC6

Column: thnov13p0596s4.xlsx-eRNA-Unnamed_2
Caption: Supplementary table 3  Click here for additional data file
Genes (115): AIMP1, ALDH3A2, ATP1A1, ATP2A2, ATP5F1B, BCKDHA, CCNT1, CCNT2, CDC37, CHD4, DDX21, DDX5, DLAT, EEF1G, GTF2I, H1-2, H1-5, H2BC3, HADHA, HNRNPA2B1, HNRNPC, HNRNPD, HNRNPF, HNRNPH1, HNRNPK, HNRNPM, HNRNPU, HSD17B10, HSD17B4, HSP90AA1, HSP90AB1, HSP90B1, HSPA1A, HSPA1L, HSPA2, HSPA9, HSPD1, IGF2BP2, IGF2BP3, ILF2, IRF2BP2, KHSRP, LCN2, LTF, MCCC2, MED12, MEPCE, MYH4, MYL1, NAP1L1, PABPC1, PARP1, PC, PCBP1, PGRMC1, PHGDH, PKM, PPM1G, PRDX1, PSMB1, PSMB6, PSMC2, PSMD1, PSMD2, PSMD7, PSMD8, RAB14, RACK1, RAD23B, RAN, RBMX, RPL11, RPL12, RPL18, RPL19, RPL23, RPL24, RPL7, RPL7A, RPL9, RPLP2, RPN1, RPS14, RPS19, RPS2, RPS25, RPS3, RPSA, RUVBL2, SFPQ, SFXN3, SLC25A1, SLC25A11, SLC25A12, SLC25A13, SLC25A22, SLC25A3, SLC25A4, SLC25A5, SLC25A6, TCP1, TOMM22, TPM1, TPM2, TRAP1, TRIM28, TUBB, TUFM, TXN, UBA52, UQCRC2, VDAC2, VGF, XRCC5, XRCC6

Column: thnov13p0596s4.xlsx-mRNA-Unnamed_2
Caption: Supplementary table 3  Click here for additional data file
Genes (24): ACACA, DDX17, EED, EEF1A1, EIF2S2, EIF3A, EIF4A1, EIF4G2, EPRS1, EZH2, GMPS, HSPA5, HSPA8, HSPD1, KHSRP, MTF2, NUCLEOLIN, PABPC1, PC, PCCB, RPL6, RPS3, SMC4, XRN2

Column: thnov13p0596s2.xlsx-eRNA_m6A_xls-Unnamed_11
Caption: Supplementary table 1  Click here for additional data file
Genes (14): ANKRD54, ARHGEF26, BRI3, GNS, HEMK2, HTR3A, IGF2R, KLF9, KLK15, KLK3, MLXIP, SLC16A7, SLFN13, TLE1
